Paper: PMC6764296
Source: Rummagene, which extracts columns of genes from supplementary tables. Genes are given as human symbols even where the study used another organism, and not in the table's order.

Column: AMS-15-33176.nxml--Primer_set
Genes (5): CIDEA CITED1 TBX1 UCP1 ZIC1
